Paper: PMC2597642
Gene lists read by software from the paper's tables and supplementary files (Rummagene). Names were converted to human gene symbols, whatever the organism studied; row order is not kept.

Column: v1.xml-Table_2-Target
Genes (11): MAP2K7, ZHX2, EGFR, FCGR1A, FLT3, PDGFRB, BCL2, SRC, VEGFA, ERBB2, HDAC9
